Paper: PMC12470934
Gene lists read by software from the paper's tables and supplementary files (Rummagene). Names were converted to human gene symbols, whatever the organism studied; row order is not kept.

Column: life-15-01339.nxml-Table_1-Gene
Genes (16): ACSL4, AGTR1, FADS2, GHSR, GLRX, GRIK4, IP6K3, MAPK1, NRP1, PDGFD, PTPRN2, SLC17A6, SOCS3, TACR1, VEGFA, ZBTB7C
